Paper: PMC9587273
Gene lists read by software from the paper's tables and supplementary files (Rummagene). Names were converted to human gene symbols, whatever the organism studied; row order is not kept.

Column: main.nxml--Symbol
Caption: ZNF729 (Zinc Finger Protein 729) were selected from the training set (Figure 1D and **Table 1**)  Candidate features selected by LASSO-logistic regressionADGRL4SGCDCASC10SPAM1SULF1ZNF729
Genes (5): ADGRL4 SGCD SPAM1 SULF1 ZNF729

Column: mmc2.xlsx-Table_S3-Table_S3_Candidate_features_with_differentially_modified_5hmC_genes_FDR_0_01_log2foldchange_0_5_between_glioma_patients_and_healthy_individuals
Caption: supplementary tables_V2
Genes (97): ADAM18 ADAM2 ADAMTSL1 ADGRL4 AGBL1 ANKRD30A ANKRD30B ARHGAP28 BMP5 BRINP1 C6orf118 CADPS2 CCDC85A CDH11 CNBD1 CNTNAP3 CNTNAP3B COL11A1 CYLC2 DCC DCLK1 DUXA ELAVL2 EPHA6 ERBB4 FBXL7 FUT9 GABRB3 GABRG3 GFRAL GUCY1A2 HMGCLL1 KCNH5 KCNU1 KCTD8 KRTAP13-2 LDB2 LINGO2 LRRC3B MCHR2 MGAT4C MMP12 MMP16 MYH2 MYOCD NALF1 NOVA1 NOX4 NPY1R NRG3 NXPE2 NXPE4 OR4N2 PAX9 PCDH18 PCDH7 PGR PLCXD3 PPFIA2 PXDNL RBMS3 RUNX1T1 SGCD SHISA6 SI SLC13A1 SLC44A5 SPAM1 SPATA31D3 SPHKAP SULF1 TACR3 TAFA1 TAS2R1 TBX18 TECRL TFAP2D THSD7B TINAG TLL1 TNFRSF11B TPTE TRIML2 TSPAN19 TUSC3 TYR UNC5D VSTM2A ZIC1 ZIM2 ZNF208 ZNF679 ZNF716 ZNF728 ZNF729 ZNF98 ZNF99
